Paper: PMC6280316
Gene lists read by software from the paper's tables and supplementary files (Rummagene). Names were converted to human gene symbols, whatever the organism studied; row order is not kept.

Column: js.2018-00170.nxml--Unnamed_0
Caption: The positions and residues of SEMA3C that constitute the NRP1-interacting motif are listed in **Table 1**  NRP1 Binding Site Position on SEMA3C and Respective Amino Acid Residues in Class 3 SemaphorinsSemaphorinSEMA3CSEMA3ASEMA3BSEMA3DSEMA3ESEMA3FSEMA3G
Genes (7): SEMA3A SEMA3B SEMA3C SEMA3D SEMA3E SEMA3F SEMA3G
